Paper: PMC10091539
Source: Rummagene, which extracts columns of genes from supplementary tables. Genes are given as human symbols even where the study used another organism, and not in the table's order.

Column: 12964_2023_Article_1080.pdf-6-DLD
Genes (22): ACTB, ACTL7A, ATP5F1A, ATP5F1B, ATP5ME, CAPZB, CS, ENO1, FH, FSCN3, IDH3A, IMMT, LDHC, NDUFS3, NDUFS8, PHB1, PKM, PPP1CC, RAB2A, UQCRC1, UQCRC2, VCP

Column: 12964_2023_Article_1080.pdf-7-Gene
Genes (28): ACRBP, AKAP3, AKAP4, CCT6B, CSNK2A1, DNAJB13, DNALI1, FBP1, GAPDHS, GPD2, GSTO2, HSPA2, HSPD1, IL4I1, IZUMO4, LRRC37A, NME5, ODF2, PEBP1, PRKAR1A, RSPH14, SARS2, SOD2, SPESP1, TCP1, TEKT2, TEKT3, WBP2NL

Column: 12964_2023_Article_1080.nxml--Gene
Caption: Fifty-two protein spots (corresponding to **2**)  Identified bull sperm proteins showing S-nitrosylation (S-nitro), denitrosylation (Denitro), S-glutathionylation (S-gluta), deglutathionylation (De-gluta), tyrosine phosphorylation (pTyr) and dephosphorylation (De-pTyr)ACO2OGDHDLDFHCSIDH3ALDHCATP5F1AATP5MEATP5F1B1COWUQCRC1UQCRC2NDUFS8NDUFS3PKMENO1PPP1CCIMMTPHBRAB2AVCPACTL7ACAPZBACTBFSCN3ADAM2ZANZPBP1SPAM1IZUMO4ACRBPSPESP1WBP2NLGPD2GAPDHSGSTO2SOD2IL4I1TEKT3TEKT2RSPH14DNALI1TUBA3AODF2NME5PEBP1PRKAR1AAKAP4AKAP3TCP1DNAJB13HSPD1HSPA2CCT6BCSNK2A1SARS2FBP1LRRC37AUCHL1NT5C1BSPAG6
Genes (60): ACO2, ACRBP, ACTB, ACTL7A, ADAM2, AKAP3, AKAP4, ATP5F1A, ATP5F1B, ATP5ME, CAPZB, CCT6B, CS, CSNK2A1, DLD, DNAJB13, DNALI1, ENO1, FBP1, FH, FSCN3, GAPDHS, GPD2, GSTO2, HSPA2, HSPD1, IDH3A, IL4I1, IMMT, IZUMO4, LDHC, LRRC37A, NDUFS3, NDUFS8, NME5, NT5C1B, ODF2, OGDH, PEBP1, PHB1, PKM, PPP1CC, PRKAR1A, RAB2A, RSPH14, SARS2, SOD2, SPAG6, SPAM1, SPESP1, TCP1, TEKT2, TEKT3, UCHL1, UQCRC1, UQCRC2, VCP, WBP2NL, ZAN, ZPBP
